Source: Rummagene, which extracts columns of genes from supplementary tables. Genes are given as human symbols even where the study used another organism, and not in the table's order.

Genes (7): ATP1A2 CHD4 DEAF1 GRIN2A KIF1A NFIX ZBTB18
Column: genes-17-00061.nxml-Table_2-Gene

Paper: PMC12841450
